Gene lists read by software from the paper's tables and supplementary files (Rummagene). Names were converted to human gene symbols, whatever the organism studied; row order is not kept.

Genes (6): SNAI1, TWIST2, SNAI2, TWIST1, ZEB2, ZEB1
Column: sciadv.adj4678_sm.pdf-2-Unnamed_2

Paper: PMC10901371
